Paper: PMC7022495
Gene lists read by software from the paper's tables and supplementary files (Rummagene). Names were converted to human gene symbols, whatever the organism studied; row order is not kept.

Column: biomolecules-10-00117-s001.xlsx-HepG2_RNA-Seq-Gene_Symbol
Caption: Click here for additional data file
Genes (97): HAMP CKB EPOP CHCHD10 ASNS TGFBR2 BMP4 CCN2 SAA4 HSPA5 ADGRG1 HNRNPA2B1 AARS1 SLC6A14 PFKFB4 GSTA1 SERPINA3 ETNK2 RAB42 TGFBR3 MATN3 LOC102724652 NUPR1 TUBB1 CCL20 PLOD2 SLC38A2 LOX HKDC1 PEG10 SERPINA11 RRM2 COL16A1 AFP SLC22A7 DGAT2 LYZ CP SMIM24 THBS1 C5 EGR1 ACSL4 SIAH2 GPD1 PRAP1 ABCC3 TCEA3 SLC2A3 CA9 INHBE FAM3B BNIP3L ANGPTL8 ASS1 INSIG2 CAPN3 GTF2IRD1 PPDPF IGFBP1 KHDRBS3 ITPKA MTSS2 IL1RN DEPP1 DCXR CYP4F12 DPEP1 SLC6A8 CSNK2A3 IGFBP3 LDHA MAGED1 HSD17B2 SERPINC1 DIO1 CES1 TCIM AKAP12 PCNA SEMA3B CCL15 SMARCB1 SAT2 APOM PGK1 FILIP1L ENO3 DUSP6 FST LCN15 SEC61G PET100 ERRFI1 NDRG1 EDN1 UNC13D

Column: biomolecules-10-00117-s001.xlsx-PLC5_RNA-Seq-Gene_Symbol
Caption: Click here for additional data file
Genes (141): IDI1 TM4SF4 ALDH1L2 MTHFD2 TGFBR2 GADD45A PLOD2 TAF1D INHBE ALB SCD ALDOA HILPDA CGA TESC ANXA3 PGAM1 SLC2A3 TFRC STMN1 PPP2R1B INSIG1 PCLAF FST U2AF1L4 SSX2 ERO1A RP9 HMGB3 ZFAND2A TP53INP2 CXCL1 PHGDH NR2F2 PYCR1 CRH TSEN15 ARLN BNIP3 AHSG NUSAP1 CP MAGEA4 PDK4 SHMT2 PPP1R15A IGFBP3 BLOC1S1 CD24 YARS1 ARHGEF2 MUC13 NDRG1 ASNS SFPQ PFKFB4 HERPUD1 SPTSSB EGR1 RPL36A-HNRNPH2 SLC1A4 PGK1 SAT1 LHPP NTS MAP3K8 AKNA TUBE1 CLGN IGFBP1 HKDC1 NIBAN1 PABPC1L NPIPA1 CITED2 WARS1 EIF4EBP1 SLC22A15 CXCL16 CXCL5 FGA ALDH2 POFUT4 AURKA SLC1A6 HAL CHCHD10 ANGPTL4 RDH10 FAM13A ABLIM3 DHRS3 ADM NR4A2 ATF3 TCEA1 MARCKSL1 ADGRL2 CXCL12 HNRNPA1 FGB HNRNPM CCNB1IP1 PCDH9 HSPA1A ALDOC IDH1 ANKRD1 TRIB3 FABP1 PSAT1 C1GALT1C1 LDHA PCK2 H2AX SLC3A2 PDE10A RPL12 CCL20 ZRSR2 DDIT3 LAMP3 PLIN2 GFPT1 HSPA1B NUPR1 AFP RRM2 AKR1C2 CYP26A1 TUBB4B AGTR1 BNIP3L CEBPG ANKRD37 BEX2 CA9 KIF20A TES AKR1C1 ZFAND1

Column: biomolecules-10-00117-s001.xlsx-Huh7_Microarray-Gene_Symbol
Caption: Click here for additional data file
Genes (40): UNC93A BDNF CTH PLAAT4 HOXD1 PSMC4 SLC7A1 KLHL24 RPS29 TRIB3 KNG1 ASNS SLC6A9 SPRY4 RRAGD F7 ALDH3B1 NUPR1 RENBP SERPINE2 AMHR2 DUSP6 PCK2 ACSS2 PKM VLDLR FST CDKN1A CCR6 ALPK2 HSD17B14 ALDOA RRM2 PLA1A SNORC CXCL8 ADHFE1 STC2 INHBE UAP1L1

Column: biomolecules-10-00117-s001.xlsx-Hep3B_Microarray-Gene_Symbol
Caption: Click here for additional data file
Genes (139): GPX2 DDIT3 H2BC5 ACAD11 KLF2 SCG5 FRMD6 HKDC1 CLGN DDC PTPRH EFHD1 ANKRD29 CCN1 SOAT2 PYCR1 CCR6 SLC6A9 DTD1 KRT17 SAA4 KRT23 NTS FOXJ1 PFKFB3 RRM2 GPT2 SESN2 UBASH3B NUAK2 ULBP1 MST1 INSIG1 TCIM PNP C1orf116 ODAM MASP1 TCEA3 ASS1 CMBL TAGLN PDGFRA F7 ACSL4 MFAP4 PCK2 DHDH FLVCR2 LTB CXCL1 TTYH1 KCNMB3 CEBPB AKNA SPRY4 LYZ LARP6 SLC25A24 NPPB PCDH7 CYP11A1 MLXIPL CXCL5 EGR1 ZP3 TRIB3 GJA1 SERPINC1 SLC17A2 CLTRN ATF3 CCN2 ENC1 SLC25A36 IER3 SRC ACACB MVD MYADM PIMREG TMEM268 C21orf58 SERPINA3 CACNG6 RAB3IL1 AFM H1-0 CAPN5 GCAT CCNB1IP1 MT1G CHCHD10 BEX2 PTPDC1 BCAT1 S100P MOCOS LAMP3 SLC1A3 SORL1 DDIT4 STC2 BEST1 CREB3L3 RGCC PPP1R14A SLC4A4 SQLE LDLR RGS2 NIBAN1 HRK EDN1 LONRF2 CTH ADAMTSL2 NSDHL CBLN2 FST CXCL6 TIPE1 GADD45A UNC93A FDFT1 LSS HOXD1 ACAT2 CCL20 KHK FLNC PHLDB1 SNORC MX1 UBE2L6 THBS1 CXCL8 WARS1 PRPH
